Gene lists read by software from the paper's tables and supplementary files (Rummagene). Names were converted to human gene symbols, whatever the organism studied; row order is not kept.

Genes (7): KLF14 SLC38A11 WARS2 SLC68A1 TBX15 HLA-DRA POC5
Column: fgene-12-654821.nxml--Unnamed_3
Caption: bivariate analysis of WHR and BMI in the cohort of women aged over 50 (**Table 1**)  The novel Genome-wide Significant loci which were identified by the proposed combining method but not found by the standard univariate approach for the analysis of WHR and BMIGeneWARS2TBX15HCG23HLA-DRASLC38A11POC5KLF14TMEM180

Paper: PMC8134661
